Gene lists read by software from the paper's tables and supplementary files (Rummagene). Names were converted to human gene symbols, whatever the organism studied; row order is not kept.

Genes (40): ADGRG1, AKT3, ARFGEF2, ARHGAP31, ARX, B3GALNT2, CRPPA, DCX, DOCK6, EOGT, EOMES, FKRP, FKTN, FLNA, FMR1, GMPPB, KIFBP, LARGE1, LRP2, MTOR, NOTCH1, PAFAH1B1, PAX6, PIK3CA, POMGNT2, POMK, POMT1, POMT2, RAB3GAP1, RBPJ, RCC1L, RELN, RXYLT1, SNAP29, SRPX2, TSC1, TSC2, TUBA1A, VLDLR, WDR62
Column: 13041_2015_Article_164.nxml--Gene
Caption: brain injuries.Brain malformations and genes associated with abnormal neuron positioning are listed in Table **1**  Brain malformations and genes associated with abnormal neuron positioningLIS1TUBA1ALIS1 + YWHAEDCXARXRELNVLDLRFKTNPOMT1POMT2POMGNT2FKRPLARGEPOMGnT1GPR56SNAP29ISPDGTDC2TMEM5B3GALNT2SGK196B3GNT1GMPPBTUBB2SRPX2TBR2PAX6KIAA1279RAB3GAP1ARHGAP31RBPJDOCK6EOGTNOTCH1FLNAFMR1WBSCR16PVNH3PVNH5ARFGEF2LRP2WDR62TSC1TSC2PIK3CAAKT3MTOR

Paper: PMC4635534
